Paper: PMC10061905
Source: Rummagene, which extracts columns of genes from supplementary tables. Genes are given as human symbols even where the study used another organism, and not in the table's order.

Column: 40164_2023_Article_394.nxml--Abbreviation
Caption: and DUBs that regulate these key proteins, especially in specific TME, are summarized (Table **1**)  Summary of E3 ligases and deubiquitinases involved in the tumor microenvironmentE3 ligasesNEDD4SPOPβ-TrCPHRD1Cbl-bc-CblTRAF6FBXO38KLHL22VHLSiah1/2FBW7Mdm2HAFNrdp1HectH9β-TrCP1SIAH2Praja2Trim24Stub1RNF31Rnf20HakaiRNF43NRBE3UBR5TRIM21DeubiquitinasesUSP8USP9XCSN5USP22USP7USP28USP25UCHL1USP20MCPIP1USP19OTUD5USP10USP44USP21USP48USP17USP4
Genes (33): KLHL22 USP25 USP17L2 USP9X USP28 USP44 SIAH2 CBLB ZC3H12A USP48 TRIM21 COPS5 NEDD4 USP21 USP10 FBXW7 SPOP RNF31 USP22 USP8 USP19 TRAF6 USP4 UCHL1 SYVN1 OTUD5 VHL PPP1R26 USP7 RNF43 FBXO38 UBR5 USP20
